Source: Rummagene, which extracts columns of genes from supplementary tables. Genes are given as human symbols even where the study used another organism, and not in the table's order.

Genes (48): PARK7, CDH17, SIRT1, CDH1, TP63, RHOA, NEDD4, PPARG, JUP, PTPN11, CBL, NOTCH1, VIM, NME1, KLF4, PLK1, CDX2, STAT3, CCN2, BCR, TGFB1, MAP3K8, CDK6, WNT5A, CDKN1B, RASSF1, YAP1, RUNX3, ILK, RUNX1, TP73, SALL4, FOXO1, PTCH1, BAX, CAV1, HDAC1, NPM1, MST1R, CDKN1A, PML, UCHL1, E2F1, KLF6, EZH2, GLI1, SPARC, EPHA2
Column: peerj-05-3585-s001.xls-48-GeneSymbol
Caption: and 48 dual role genes with both TSGs and ONGs effects in other cancers (**Table S1**)  The 48 genes with both oncogenic and tumor suppressive roles  Click here for additional data file

Genes (82): SEC63, WDR62, SCUBE1, SP4, PRAG1, PXDNL, IQGAP1, MUC6, IFNGR2, NF1, SGO2, B2M, RNF43, SMAP1, CSMD3, COL1A2, DNAH5, ANKRD30A, PTPRT, WASF3, FAM111B, FLG, FAR2, ACVR2A, EPHA7, GLI3, NEDD9, HRNR, KAT8, CSMD1, ZNF845, SPTA1, OSBPL3, SOCS3, COL11A1, SMAD2, IL32, PPM1D, EP300, PKD1, TFAM, LIPF, PTPRZ1, SDK1, SYNE1, RPL22, MAP3K11, MYH1, DCLK1, PTN, TTC14, FAT3, SPART, TTN, HPSE2, SMO, PREX2, COBLL1, GATA3, LRP1B, SSH2, AXIN1, ZNF570, FN1, LRFN2, UPF3A, ELF3, RHOBTB2, PEX1, KCNA5, SPACA1, PRKN, KASH5, IL7R, PRKDC, SCAF1, KCNA4, ZNF217, NEDD4L, ROBO2, HSP90AA1, CTNND1
Column: peerj-05-3585-s003.xls-82-GeneSymbol
Caption: driver genes (Fig. 3A), 63 are not well studied in GC (Fig. 3B and **Table S3**)  The 82 coding driver genes with single literature evidence  Click here for additional data file

Paper: PMC5516769
